Paper: PMC6350377
Gene lists read by software from the paper's tables and supplementary files (Rummagene). Names were converted to human gene symbols, whatever the organism studied; row order is not kept.

Column: 13041_2019_430_MOESM3_ESM.xlsx-Table_S3-Table_S3_iTRAQ-quantified_Mitochondrial_proteins_with_log2_iTRAQ_ratio
Caption: We acquired a total of 284,**3**  Table S3. iTRAQ-quantified Mitochondrial proteins with log2 iTRAQ ratio. (XLSX 107 kb)
Genes (427): PITRM1 RAB24 NIT1 NDUFB4 FTH1 ACAT2 LARS2 SNPH PHB2 GFM1 RAB4B ALDH2 GLDC OAT PRDX6 AIFM3 NDUFA6 ABHD10 CPOX MPC2 CRAT ACLY MTHFD1 NTHL1 FDXR FH MRPS10 MCCC2 NDUFS3 WARS2 TIMM50 MRPS22 MTCH1 CYB5B REXO2 RPS14 COQ6 ATP5PB NIPSNAP2 SCCPDH NIF3L1 PDK2 TXN CCDC51 TIMM44 GLS DLAT OGDHL ALDH1L1 MRPL11 SSBP1 DNAJC11 SUCLG2 CHCHD3 DIABLO GATM NDUFS4 NDUFB3 FASN NDUFS1 GK ATP5MG ETFRF1 TIMM10B SLC25A11 DNAJA3 VDAC1 MRPL50 DUSP26 SLC25A4 MTHFD1L ABAT COQ5 MLYCD NDUFB8 TMEM65 DECR1 AGPS MRPS17 NDUFAB1 HADHA SDHB BDH1 TOMM40 LDHB ADSL RAB8B MRPL14 MCCC1 DHODH CCT7 SLC25A6 ACAA2 MRPL13 PHB1 BCKDK MRPL1 NDUFA2 MPST RAB35 SLC25A27 BCKDHA DBT ACADVL PC TK2 LACTB RPL10A PRDX3 DLD ACSS1 LRPPRC NDUFB11 MRPS35 RAB11FIP5 CYB5R2 NAXE TDRKH NDUFS2 ATP5PO CPT1A ALDH5A1 ALDH7A1 ALDH18A1 PHYHIPL PARK7 ACADM AIFM1 DGLUCY NDUFA3 FXN COX7A2L MTX1 PAK5 RDH13 BCL2L13 EFHD1 ABHD11 MRPS9 GPX1 GCDH TTC19 NARS1 HSD17B4 TFAM MRPS31 MFN2 IARS2 OXCT1 FASTKD4 BPHL NDUFA13 ATP5PF PTRH1 ALDH3A2 ACAT1 HADH PPA2 SURF1 COX15 HMGCL MRPL44 SND1 NDUFB9 QDPR BID RIDA PDK1 TMEM160 ME3 SFXN1 NNT NIPSNAP3A GALC TOMM34 HSPA9 CKMT1A EARS2 CCDC90B ATP5F1C AS3MT ME1 PDHB ME2 NDUFB5 GATD3 ATPAF1 AKR7A2 NDUFB6 COXFA4 SLC25A1 MRPL12 ACAD8 TIMM8A CYC1 CA5B PRDX5 COX4I1 SLC25A10 RAB11B PPOX SOD2 ATIC ISCU PCCA ACSL1 TMEM126A NDUFC2 POLDIP2 HSD17B8 CYCS NDUFA7 GOT2 UQCRFS1 VDAC3 HSPD1 SLC25A14 IDH3B SDSL SARDH MMAB COQ10A SLC25A18 HK1 ALDH4A1 SQOR SIRT5 ATP5ME LONP1 HADHB SLC25A40 GSR BCS1L SLC25A13 MOBP SLC25A25 VDAC2 PANK2 DLST GADD45GIP1 IDH1 MDH1 SAMM50 NUBPL KGD4 ABCF2 ETHE1 ACOT9 CHDH COX5B DDAH1 FUNDC2 TRMT10C LETMD1 COQ9 ACADS CBR4 NIPSNAP1 SUCLG1 OGDH PISD HCCS ACO2 DDX28 ATP5PD COX7A2 ATP5F1B TMEM11 MDH2 SPRYD4 PMPCB KARS1 ECHS1 SUCLA2 HSDL1 SCP2 MAOB NT5C LDHD COQ8A NDUFA1 PRODH GPD2 MRPS26 MRPL49 NLN NIPSNAP3B CS FAHD2A ACAD9 UQCRB ATAD3A ATP5F1A LETM1 FECH IDH3A MRPS28 DARS2 TIMM13 MRPL24 AK3 PPTC7 AFG1L GCAT ETFB DMAC2L UQCRC2 AKAP1 ARMC1 PDPR HIBCH RARS1 UQCRC1 PRDX2 ABCD2 ALDH6A1 NFS1 NRDC GMPPB CPT2 MRPL19 ACYP2 MRPL48 RPL34 RMDN1 OPA1 NFU1 BLOC1S1 PCK2 HSD17B10 NDUFB10 NDUFA12 PNPT1 TUFM MAT2B AFG3L2 PTCD3 GUF1 PDK3 GSTK1 CLPB NDUFA9 TOMM70 TIMM23 SLC25A5 LDHA RMND1 L2HGDH PDHA1 RDH14 EEFSEC SLC16A1 NME3 IDH2 SFXN5 SLC25A24 PDHX AK2 TOMM22 MAOA HIBADH NDUFV2 IMMT SARS2 NDUFA5 ACACA BAX AUH PRDX1 FDPS MRPS27 SLC25A23 SIRT3 ETFDH NUDT8 GFER MRPL39 SLC25A3 ETFA ALDH9A1 NME2 IVD PARS2 HDDC2 TRAP1 BBOX1 CYB5R1 NDUFS8 HSDL2 GPD1 RHOT1 MRPL43 ENDOG TOMM20 SPG7 IDH3G NDUFS7 ABCD3 LYRM7 GLRX ATP5MF GFM2 SDHA ECH1 RHOA SLC25A20 PCCB LAP3 SLC25A12 COMT DHRS4 BCAT1 SDHD ABCB8 ATP5F1D ACAA1 NDUFV1 ATP5MK YARS2 GLUD1 NDUFA10 RTN4IP1 STOML2 COX5A OXR1 FIS1 MMUT
